Paper: PMC3729927
Gene lists read by software from the paper's tables and supplementary files (Rummagene). Names were converted to human gene symbols, whatever the organism studied; row order is not kept.

Column: NIHMS475972-supplement-1.docx-4-Supplementary_Table_8_Association_results_for_novel_and_promising_loci_with_cis_gene_expression_cis-eqtl_in_lymphoblastoid_cells_4
Caption: European descent from 22 studies using the Illumina OmniExpress Beadchip (see Online Methods and **Supplementary Table 1**)
Genes (13): C11orf21 SLC16A12 FAS NPHP1 TSPAN32 SERPINB10 IFNA8 CDKN2A CYP2U1 CFLAR ACTA2 ODF1 BCL2
